Paper: PMC8477757
Source: Rummagene, which extracts columns of genes from supplementary tables. Genes are given as human symbols even where the study used another organism, and not in the table's order.

Column: 1678-7757-jaos-29-e20201074.nxml--Day_1
Caption: The number of detected probes was shown in Table S**2**  Top 15 most down-regulated genes under high glucose conditionGenePF4V1SLC7A5ANKRD37TRIB3TCAF2ADM2CHAC1FAM46CPSAT1VLDLRPPFIA4SYT7ASNSEFCAB3
Genes (15): ANLN, ATF3, BCO2, CDK8, FOS, GCNT4, KRT18, PDK3, RDX, SFRP4, SUPT16H, TMEM67, TOP2A, VCAM1, ZNF491

Column: 1678-7757-jaos-29-e20201074.nxml--Unnamed_4
Caption: The number of detected probes was shown in Table S**2**  Top 15 most down-regulated genes under high glucose conditionGenePF4V1SLC7A5ANKRD37TRIB3TCAF2ADM2CHAC1FAM46CPSAT1VLDLRPPFIA4SYT7ASNSEFCAB3
Genes (14): ADM2, ANKRD37, ASNS, CHAC1, EFCAB3, PF4V1, PPFIA4, PSAT1, SLC7A5, SYT7, TCAF2, TENT5C, TRIB3, VLDLR
